Source: Rummagene, which extracts columns of genes from supplementary tables. Genes are given as human symbols even where the study used another organism, and not in the table's order.

Genes (6): TLK2 RPE ZNF141 NPL C1GALT1 GFAP
Column: pone.0175638.s005.xlsx-PA1_final-list-Gene_1_symbol_5end_fusion_partner; pone.0175638.s005.xlsx-PA1_final-list-Gene_1_id_5end_fusion_partner
Caption: data. Hence, the location of coding predicted fusions from the final list by FusionCatcher (**S2 Table**)  FusionCatcher candidate output lists.(XLSX)  Click here for additional data file

Genes (6): DHX9 TAS2R19 TLK2 KRABD5 NEBL SORD
Column: pone.0175638.s005.xlsx-PA1_final-list-Gene_2_symbol_3end_fusion_partner; pone.0175638.s005.xlsx-PA1_final-list-Gene_2_id_3end_fusion_partner
Caption: data. Hence, the location of coding predicted fusions from the final list by FusionCatcher (**S2 Table**)  FusionCatcher candidate output lists.(XLSX)  Click here for additional data file

Genes (5): TLK2 DBT TBCEL MTG1 ZNF141
Column: pone.0175638.s005.xlsx-PA2_final-list-Gene_1_symbol_5end_fusion_partner; pone.0175638.s005.xlsx-PA2_final-list-Gene_1_id_5end_fusion_partner
Caption: data. Hence, the location of coding predicted fusions from the final list by FusionCatcher (**S2 Table**)  FusionCatcher candidate output lists.(XLSX)  Click here for additional data file

Genes (6): TLK2 TECTA LRRC39 KLHL3 ZNF774 SCART1
Column: pone.0175638.s005.xlsx-PA2_final-list-Gene_2_symbol_3end_fusion_partner; pone.0175638.s005.xlsx-PA2_final-list-Gene_2_id_3end_fusion_partner
Caption: data. Hence, the location of coding predicted fusions from the final list by FusionCatcher (**S2 Table**)  FusionCatcher candidate output lists.(XLSX)  Click here for additional data file

Genes (12): DPY19L2 ZNF141 GFAP BANP PPP1R21 TLK2 PAMR1 DBX2 KLHL5 CYP4F12 DENND2A HERC2
Column: pone.0175638.s005.xlsx-PA3_final-list-Gene_1_symbol_5end_fusion_partner; pone.0175638.s005.xlsx-PA3_final-list-Gene_1_id_5end_fusion_partner
Caption: data. Hence, the location of coding predicted fusions from the final list by FusionCatcher (**S2 Table**)  FusionCatcher candidate output lists.(XLSX)  Click here for additional data file

Genes (12): TLK2 ZNF141 SPARC HERC2 GTF2IRD1 NELL2 KLHL3 SLC1A2 STON1 KLHL5 BANP DPY19L2
Column: pone.0175638.s005.xlsx-PA3_final-list-Gene_2_symbol_3end_fusion_partner; pone.0175638.s005.xlsx-PA3_final-list-Gene_2_id_3end_fusion_partner
Caption: data. Hence, the location of coding predicted fusions from the final list by FusionCatcher (**S2 Table**)  FusionCatcher candidate output lists.(XLSX)  Click here for additional data file

Genes (2080): SIRAL1 EIF4E3 MACF1 MAST4 SCAF11 TBC1D9B ZNF148 NAA10 HIKESHI ITGB1 LPP NMT1 GPRC5B RNF144B NPL MYL12B RNF130 DNM3 DHTKD1 STK33 PI4KB GIGYF1 DDX41 ANKRD28 PARP4 ZNF234 SCAF8 AQP4 RPL13 ZEB1 TAF2 CCR10 PSMA1 ALCAM SLMAP ADGRB3 ANKLE2 FAM169A ITGAV OR2C1 NFIB RBM14-RBM4 NF1 GLUD2 ASCC1 PAQR8 ILDR2 TACC1 STK32A STAT3 ATP13A3 ARFGEF2 SLC35F5 SDR9C7 ZNF620 TRPM3 NDUFA10 ZNF253 ZBED11 FRMD4A ITM2C CARHSP1 COA8 RB1 GNAQ PTK2 TMEM263 SAMD4B ALDOA ZMYM4 PRR5-ARHGAP8 TTC39B CLDN12 MAN2A2 SF3A3 UTP15 DOCK5 ACAA2 H2BC4 HS6ST2 MSL1 CHI3L1 ITGA10 GIMAP8 GDF11 GRHPR NRCAM PRXL2A DDB1 ABHD18 NOP9 SCN1A NIPBL CCNH CCDC88A GNG7 FRMD4B RYK CEP97 DNAJC1 DPP6 PCDHB9 GRID1 UBE2H PLXNB2 TUT4 ZNF24 THBS3 AMY2B ITPR2 LRRN1 FXYD6 GNG2 RMDN3 GET3 FBXO33 KIFAP3 MORC2 IGIP PSMB4 ANGPTL2 EPN2 GTF3C1 TNIK WASF2 MRPS25 GNL1 SLITRK5 RNF150 NRIP1 CA13 DENR ZDBF2 UCHL1 PPP3CA GRM5 ADAM9 RICTOR NUMA1 FAM91A1 ATP13A4 PHAX GPR107 SELENOM SCARA3 GPR37L1 ARFIP1 COP1 ATP6V0E2 DCTN2 JAZF1 ZHX1 TMEM11 PMP2 STAG1 GDI2 CTNNBIP1 FBXL22 COL4A5 PHF2 TRAPPC8 TGIF2-RAB5IF CPE KANSL1L TM4SF1 TBCEL PACSIN3 NAP1L1 PUS1 CHMP2B FADS1 HNRNPUL1 SH3BGRL2 SEC31B ZNF608 AMER2 FAM20C SLC25A27 C2orf72 CACNA1D SEMA3E PRH1 FAM177A1 HSBP1 RNPC3 PDE4B POGZ NEDD8-MDP1 CTNND2 ATF4 DPY19L2 TTC8 UBE2B MS4A7 ELOVL7 PTPRE MOB3C INPP5D ARHGEF9 HSPA4 TXNRD3 LILRA2 PHF6 PPP2R2A SEMA5A SGIP1 TTC3 COLGALT2 NLGN4Y USP49 ECI2 MYO5A IL1RAPL1 MYORG NR1D2 TSPYL2 CDC42BPA CD81 CD320 MX1 LACC1 DHFR CHST11 SLC39A6 ZNF345 SPARC BAG6 SPTLC3 GJA1 SSR1 MEIS1 CEP295 ZNF84 LRBA TPM2 RHNO1 GAD1 GBP7 FOCAD TCEAL1 ZNF627 MAX STMP1 GOLM2 MECP2 EPCIP ZNF844 LIAS PDSS1 RANBP2 HAVCR2 ASXL3 GZF1 PABPC3 SMC5 SOCS4 RHBDL3 BUB3 ATL3 KLF3 CUTA ELMOD2 PPIG ZNF587B CYB5D1 APP MDFIC INPP5F KRABD1 FBXO25 PLPP3 SLC37A3 PCDHA7 SCRG1 GPR35 TAF9B TRIM37 BEX4 GNA12 ANKAR PAM HSPA1A CSKMT IL17D TCTA VWF PPM1K AKR7A3 RBM12 REL LHFPL6 EGLN1 ABT1 SDHC G3BP2 ZDHHC20 PECR MYEF2 ZNF623 HMGB1 MSI2 CCNY ACLY CSGALNACT1 TMEM178B ZNF587 HELQ HBB PCNX2 IMPA1 RIPPLY2 DLGAP1 EIF4E2 CDK8 PPP1CA KAZN PGK1 TGOLN2 PTPRD RPP30 DACT1 SLC6A1 USP24 IARS1 GOLGB1 ZNF101 MTSS1 NSMCE2 RNF2 TREML1 DDR2 SHC3 SCAMP3 GTF2I ZNF317 PIGX ASTN1 YIPF6 ZNF480 GATC SMAD2 SFT2D2 SERPING1 TOR1AIP2 CRACD ZNF69 ALDH1A3 AHI1 STIM2 SERINC5 KCTD12 ATP5F1B UBXN11 PGPEP1 ZNF23 ZNF286A CD59 CEPT1 OSBPL6 USP9Y TMEM259 KLRC2 DST EIF3A CKLF-CMTM1 TYW1B CTNND1 JAK1 BRI3BP MFHAS1 LY75-CD302 TMEM167A SFXN1 ATP6V0A2 GRIA4 PHKB NUDT11 MYSM1 ARMCX4 MLC1 CHD1 PPP2R2B USP34 ARHGAP5 LMBRD2 SLC7A11 MSN CCDC14 ITGBL1 SGPL1 BMS1 MRPS7 CYP20A1 PLK3 RPS6KA3 IMPACT COPS5 F8 RPL7L1 CCDC144A L3MBTL4 GPR162 SLU7 FAM219B RPS11 KRABD5 PCDHGA3 ERBIN VMA21 TMPPE CBX6 CXADR PCDHA8 PCDH17 REEP5 LRP1 PFKFB3 PDCD6IP OVCA2 ARPC4-TTLL3 ATG4B ASPH DIMT1 PIP4K2A ACTB JDP2 CNOT10 LRRD1 ANAPC13 HGSNAT CFB TMOD2 ZNF664 GALNT15 HIP1 TERF2IP WDFY3 TMED10 SPP1 PCDHGC4 GALT APAF1 ZNF350 FIP1L1 MREG TLCD4-RWDD3 PGCKA1 LRRC25 SULT1A2 TRAK1 CCDC90B ZNF488 TLN2 SRSF2 AHNAK SUCLG1 MTURN SCOC COL14A1 FBXO44 CNOT7 SHPRH KIF13A C4A LAMTOR1 ERI2 TCF4 CRYGS TRAPPC9 GJC1 KCNN3 CAB39L PCDHGA9 PLA2G2A GIMAP5 MFSD6 KBTBD2 CRTC2 ZBTB37 RDH11 CCSAP SMARCC1 CSMD3 H3-3A SLC33A1 GART DDX17 C18orf32 THSD1 NTN4 ARPIN DSCAM AGT TEX264 SGSM3 BLTP1 CALR TBL1XR1 TOP1 DOCK2 XRCC3 CHTF8 PI4KA PSMD6 CTDSP2 ZNF619 ATR NFAT5 C14orf132 SH3GLB1 STYX BNIP2 GRIA1 COLEC12 UROD LYRM4 BRD3OS TSPAN3 RAB31 CHD2 ZSWIM8 TMEM9B ATP5PD EMP2 MAP1B TOMM20L CAMK1D DHRS1 BRWD1 MIS18BP1 DIS3L PCDH15 SLC49A3 NT5E NIT2 LPL ATCAY EIF1AD MTCH1 PLPP7 DYNLL2 SLC15A2 SNRNP25 CPT1A EPHX1 ZNF534 CCL3 FAT4 MYT1 TTLL13 NDFIP1 KIF20B CACNA2D1 SMARCAL1 GAREM2 NSD1 PPFIA4 RTN4 AMOTL1 GDAP2 ZCCHC3 PTPRJ ARF1 HADHA NBPF1 TMBIM4 ZNF594 MORF4L1 FRRS1L USP6NL SLC35B4 BCHE GPR183 SAPCD2 MIER1 ARID2 WDFY4 CHST9 WDR89 DNAJC5 VCAN ZKSCAN7 AHCYL1 ANKRD46 KATNBL1 MMADHC GAL3ST1 LYZ PEF1 JADE3 FGFR1OP2 CHKA CD163 FOS CDK11B ETV5 PLEKHA2 IRF2 PLEKHA4 FAR1 PCDHGA10 KCTD20 CDK4 SNX2 SVIL DCC ZBTB4 TRIP12 TMEM184C COL5A2 FNIP1 GPI MICAL3 EIF4EBP1 CALCRL SCN3A ZNF354B RPL30 S1PR3 SERPINA3 GANC PNMA2 MCRS1 SSR3 EPB41L2 CRBN CDC50A TGFB2 PCDHGB3 FCHSD2 SRGAP2 GRB2 THRB SASH1 PCDHGA5 HSP90B1 SECISBP2L DDX39B UACA ITGB3BP GPX3 TCEAL5 GCNT1 VCPIP1 MEST ZNF428 DHX40 PTPRN2 SAFB2 CKAP5 ZNF75D NOVA1 ANAPC2 GPM6A DUSP14 SMAP2 KDR HIPK1 SPATA6 AGO3 ZDHHC17 REPS2 RAB11FIP2 LRP10 PCBP1 PRPF3 SPOCK1 AGAP1 ARMCX1 ZDHHC11B C6orf163 UNC80 GHITM CREB3L2 APOE BKGD STX2 SUPT7L B4GALT3 ANKRD17 THBS4 DDX59 EXT2 WDR70 ACAP2 RPL10A VSIG10 SLC25A20 C19orf18 HIF1AN APOLD1 SMC3 NLGN4X ABCA1 ZNF420 ASB8 ATP6V0C UBAP1 EHBP1L1 CHST6 FBXW12 TMEM203 SHISAL2A ZNF407 MCFD2 RSBN1 GM2A TOMM7 SENP7 ZNF746 PACRGL PCYT1A ZNF329 ZNF44 RXYLT1 ZBTB18 CELF1 TMT1A MORC3 CCDC82 CSNK1E SLAIN1 PLA2G4C TIAM1 SDC3 MALT1 LRP1B PRICKLE2 EIF2D BAZ1A USP47 CAPN2 CALM1 CHD9 DPY30 LEPROT HOOK3 RYR3 TMX4 RAB40B STOM PDE4DIP UTRN RAC1 SGCD AP3B1 MZT2A PPP6C PLA2R1 RFX5 MAGED1 TGFA ACSS2 SLC44A2 SYT11 GABBR1 PARP2 ADARB2 CLTC CD63 MMP16 PMEPA1 VPS13A SPCS3 EIF4A1 ZNF559-ZNF177 MAOA RUVBL1 SEPTIN9 MRPL33 MCAM FARP1 CYP7B1 SERPINE2 ERGIC1 C10orf90 LIN54 ERCC6 ACP1 LILRB4 AIDA KCNK12 ABR PCDHGB1 DENND5A THAP6 GMFB EIF3H SCUBE2 ORAI2 WDR45B ATP6AP2 ENAH PRPF40A ZNF320 MMAB HMGN4 MARCHF3 CHMP4A PIP4K2B CTSB SLC25A6 CUX1 NFRKB AKR1C1 ZNHIT3 IFITM2 WLS SULF2 POLR2A CAMK2D UBXN2B ATP13A5 NOL10 ATXN1 CALM3 TMEM68 BBS2 ZNF701 SPSB4 MINDY2 FPGT-TNNI3K ID4 CXCR4 ZNF136 CACUL1 SETBP1 ZDHHC21 SGMS1 PCDH11X LYRM7 MOB1B SPTBN1 ARGLU1 EFCAB14 CPED1 NFASC CSNK1A1 PNRC2 ZNF415 SEPTIN2 ARL6IP5 UHRF2 CCND2 STAB1 ZNF8 BICD1 SALL3 ERCC6L2 KIF5C ATRNL1 RNF145 SLC20A2 TNFRSF21 PDHA1 TP53RK NUCLEOLIN PBXIP1 UBE2J1 CUL5 CMYA5 CPSF2 FAIM2 SPECC1 TMEM119 BEX3 CPM KMT2D WDR6 ZMYM2 ZNF845 ATP7A FER DENND4A PCDHGC3 GSPT1 ZNF250 TBC1D24 ZCRB1 PCDHGA6 ZNF776 SLFN5 MAPK7 MANEAL FGF14 DDX19B RHBDD1 SYNE1 THAP11 TENT5C CCNI NABP2 PLEKHO2 CCPG1 EPB41L5 CTNNB1 SHISA4 TIMP4 HMGN1 RRAGA PCGF5 SLC25A3 RNF180 ICE1 SHISA9 KIDINS220 ZBTB40 KITLG ANK2 IGLL5 PARK7 FILIP1L PRR14L FAM50B THUMPD3 RAB8B PPM1B PTPN13 SUSD5 ZNF483 ATOH8 MAPK12 CST3 DRC8 GPR34 SPTLC2 MARCHF1 UGT8 KCNIP4 MPDZ GPR155 SPATS2L MSRB3 DDX3X MLLT6 SLC2A13 NR3C2 TCP10L PLEKHH1 ARHGAP42 BCAN ARL5B FAM193A ZNF138 NRP2 TEAD1 DDR1 SEC13 ZNF783 EGLN2 VCP SLC16A7 COPS2 TMEM167B SF3B1 SNN SCART1 ZNF718 FAAH ARHGAP30 ETFRF1 DCBLD1 S100B SMIM3 FADS2 SNAPC3 ABHD2 CCN1 B4GAT1 ATXN10 AIRE H3-5 HNRNPA0 LRRC49 LDLRAD3 INTS4 RSPRY1 WDR11 CD47 DNAJB4 COL10A1 DIP2A HOPX VPS13C C16orf89 COQ6 ZNF418 RPS6KA1 KCNIP1 SEPTIN8 CCNT1 ATP5MK PSIP1 AASDH ACACA NAP1L3 GNA13 DUS4L RHOB SCG2 LEAP2 NACA STRN VKORC1 BMP2K VPS26C TSC22D3 INSIG1 LPCAT1 ZNF592 HBA2 NOTCH2 MT1X DDX6 UBE2D1 SLC35F6 NUDT3 XRCC5 DHX29 TMEM248 SHC1 PRDX2 NFIA SMG5 CYFIP1 ERCC3 HERC4 DNAJB1 ERLIN2 ACSL3 KCNJ10 CANX MARCHF5 RALGAPB SCAMP4 HDAC8 RPL3 FLAD1 ANKRD36B ELP5 MXRA7 TTYH2 GOLT1B RRAGC NBPF26 ZNF224 IFRD2 SLX4IP LITAF HNRNPD MCC C8orf48 CADM2 MAPK1IP1L MBP AZIN1 ZNF697 FBXO8 PET117 HBG1 ALG11 ZNF33B LSM8 TMEM94 KLC1 ANKRD52 PCDHGA1 SRSF10 ZNF440 EID1 CHRNA5 CSRNP3 NKIRAS1 NOXRED1 GFAP FCSK IQCJ TRPV2 FOXP4 CAPRIN2 KSR2 POU3F2 VWA5A ZC3H12C CCL4L2 HNRNPA1L3 SELENON SEC31A DBX2 CCL3L3 EWSR1 MISFA RPN1 PHLDA1 PDZRN4 VANGL2 PPIB DUSP16 U2SURP VAPA MAGOH DYNC1LI2 DNAJB11 MAMDC4 RPS3 PRKDC ADPRHL1 ZFP36L1 CRTAP GSTA4 TTN ZHX2 DLGAP4 GNL2 CEP290 B3GNT5 MSH3 ARHGEF12 CHL1 IRF2BP2 COPG1 UBL7 PCDHA4 LMBRD1 NCOA3 AQP1 PPP2CA GOLIM4 CLTB CRK AP1G1 SLC71A1 ELP2 TMEFF1 FTL OLIG2 COX6C PTBP3 PITPNA UNC5C PRPF8 ASTN2 PEG10 TM9SF2 USP7 BCL2L1 NR3C1 AIG1 POC1B PCDHGA2 TMED3 RNF19B ACKR1 NECTIN3 UHMK1 LAPTM5 NR4A1 CAPNS1 RAB3GAP1 ZNF468 CCNL1 NHLRC3 USP54 TRIM8 NDUFB5 PDZD2 TRIM66 CCDC7 CLU USP53 SIPA1L1 MAVS KREMEN1 ZNF700 STAT5B ZNF512 CEP95 SKP1 ZNF32 DOP1B SYT16 ZNF649 IFT38 B3GNT7 RPL17-C18orf32 PLLP METTL8 OXTR CAMK2N1 ZNF704 LRRC55 MMP24OS PTPRT SLC35F1 PCDHGB4 CD163L1 PDE8A MRTFB FBXL5 PLAAT3 SUGT1 RPL38 HECTD4 RPL22 CALN1 MS4A4A CDV3 GPSM3 RPS4X SNX22 HNRNPA1 FIBIN KTN1 SYNE2 SNRPB VPS8 TRIQK XPR1 CHURC1 RCAN1 ZBTB10 ALKBH3 IFT122 SMOC1 ANKFY1 ATP5F1A DEGS1 ADAR UFC1 MPV17L PTGDS PIGN STX16 FAM162B LRRC69 MDN1 BLM TRIM23 PRIM1 C1QTNF5 SRSF1 KLHDC3 ITM2B LRRC8A PPFIA1 RESF1 PCDHGB2 NCAM2 YIPF4 PCDH9 GLB1 NGRN PPA1 SPTAN1 CPLANE1 FOXJ3 TEFM ADO RNASEH2B ZNF292 ABHD3 TPM4 MFGE8 GLUL ACACB OGA SETD3 CMTM4 HIF1A USP9X CIITA MAP3K2 HIPK3 SCD5 SOX2 SARAF SF3B3 LATS1 ZC3H13 ANP32B RNF41 SLC38A6 PAPSS1 WIPI2 TYW2 FBLN2 GRAMD1C DDO WDR41 ARIH1 GCC2 KCNMA1 NIPA1 EIF5 LMNA PFKL SNX3 CCDC170 SCG5 RNF181 ATP1B2 URGCP-MRPS24 TTLL1 SRRM2 BLID COPG2 PURA SPOCK2 COG5 TANC2 CYRIB MID1IP1 ARIH2 STAG2 ZNF875 PPIL3 TBC1D2B ATAD1 PDIA3 CHN1 DENND6A CLN8 MPHOSPH8 GIMAP1 SYNJ1 GRIA3 DPY19L1 CHMP1B SORL1 VPS13B FAM43B ABCD2 ARHGAP35 ATG2B RMI1 RO60 CHEK1 SIPA1L2 TPM3 C2CD2 TM2D3 XRCC4 RAVER2 SLC16A3 PCDHGB6 PPP4C USP3 ARHGAP4 NRXN1 CFI ZNF347 ZNF254 APOD NFKBID TLR1 RGMB XPOT TUBB2B FBXL17 MTRR IGFBP7 APBB1 BEX5 HYCC1 SLC1A2 INTS3 NDUFAF1 DAB1 ST20-MTHFS SDC2 ZNF655 STMN1 C2CD3 P4HB ACP2 ATAD3A CNPY2 ALDH5A1 ZNF529 SOX6 ITGA1 ZFPM2 TMEM170A LAMP1 NPC1 PCDHGB7 USPL1 UNC13B PRMT7 SOX4 SETD2 SRGN PIK3R3 ETNK1 VDAC2 SLC24A2 ANO6 SIRPA GTF2B PARP1 RIPPLY1 AASDHPPT RAB8A SUFU ATP1A1 TMX2 COX17 TLR6 RALGDS UBN2 ZNF155 DFFA ATXN1L HIGD1A ETS2 AFAP1 PGM2L1 ARK2N COPA SLC4A4 UGP2 TIMM23 BCCIP MAP1A WDR49 BTN2A2 ZNF717 DYRK1A AKT3 EML4 MGLL GBP1 DAB2IP PLXNB3 RPE TTC21B ITPRID1 TLK1 ANP32A ZNF577 ANKRD36C TLN1 HNRNPK ANKRD18A NSD3 AKAP12 TNR TMEM129 MT1M TSC22D4 PLP1 BACC1 RNF38 IPO8 SAMD4A PALS1 NR1D1 SLC39A11 EXOC7 TMED4 ATL1 FMNL2 LUZP2 AGPAT5 ZMAT1 ZNF782 ZNF22 ARHGAP12 PREX2 RADIL ADD3 ZNF233 HIPK2 BIRC6 ARHGAP11A ADCY1 AJAP1 ASIC3 SQOR ARL6IP1 ZNF92 ZBTB38 CLEC2B TMBIM6 C2CD4D HNRNPH3 UBASH3B CIB1 GPRASP1 GSN ZNF285 GPBP1L1 TASOR TXNIP CKB DPY19L4 RFTN2 RIC8A IRS2 SIK3 H3-3B SOX21 PIK3R1 DZIP3 TCF7 SYNM SCARB2 GDI1 ZNF75A GAN MORC4 TMEM87B MFF MERTK TMOD1 SPHKAP ANKRD11 VXN IQSEC1 NAA15 ZNF181 PTAR1 OGFRL1 PLPP4 NDUFS4 LIFR PPP1R3E WDR74 EEF1A1 DNAJC9 UBC C9orf78 GIGYF2 GPR17 WNT7B METTL2B CEP83 EEF1G EIF2B1 ARPC5 SURF6 ATAD2B IRGQ CSGALNACT2 A2M CEP192 GATM ADGRG1 NTRK2 GPAM PINX1 CEP20 PPP1R36 FIGNL1 BACE1 RPL37 B2M CBX4 SEPTIN11 SS18 R3HDM4 ARFGAP3 KIAA0408 EMSY DTNA NSUN6 DMAC2L TUBA1A HPS3 CYBB ATMIN AS3MT PRMT1 IFNAR1 CALM2 YWHAH ANK3 C1orf226 LYST RMDN1 PIGW NUFIP2 CDH11 ZFP82 PCMTD1 PRKRIP1 TMEM132B GABPB2 CYP4V2 PAMR1 CLIC4 DMD ZNF326 SMIM13 RNF115 SCD ZNF211 RFX7 KAT2B FBXO10 CEP63 OLR1 USP16 MMP14 HEY2 PLOD2 EBF1 F3 FXYD6-FXYD2 CD46 ZNF490 COL16A1 C1QA GTF2A1 ZNF248 PLIN2 IGF2R SORT1 FAM13A P2RY11 EIF4G3 ZNF106 PCDHGC5 EIF3G VPS13D SGCB PSMC2 KIAA0753 PHF12 SON ADD1 FOSB SLC38A9 TMOD3 HELZ PCMTD2 NCOA4 PHIP ITGB8 ACAD9 PCP4L1 LANCL2 ZNF517 ZNF518A TOM1L2 GUCY1A2 HNRNPA2B1 EIF1AX ASXL2 GET4 SOX9 MTDH PARD3 NRIP3 BLOC1S5 KIAA1958 DDX5 TAB1 PTEN PCDHGA11 TOMM70 SPON1 ADAM10 PSD3 CCDC30 OS9 ACTG1 CX3CR1 MAML2 NDUFA12 SQSTM1 TET2 RNF20 SAT1 MRPS6 CTNNBL1 JAM2 MRPL30 PCDHA10 PXYLP1 USF1 LRRK2 PCDHB14 CCDC50 ANAPC16 ZNF429 ARHGAP29 SERINC1 NBR1 ACSBG2 RAP2A ZNF688 ABAT MGA PALS2 SEC24C NPLOC4 APPL1 MKLN1 METAP2 TBCD STON1 NAV2 ABLIM1 SELENOH ADAMTS17 ROBO1 KIAA1671 HEG1 TAS2R19 RPL11 CHST15 INPPL1 SFPQ RBMXL1 CASP8AP2 GLO1 OPCML PPP1CB TAP1 MCTS2 EMP3 GLT1D1 SORCS2 BEX1 TPP1 LSAMP BBS5 MPC2 TRIM2 PER1 ANAPC7 PCDHGB5 PSEN1 TAOK1 SMIM15 USP32 SKIC3 ZNF43 JUN DYNC2LI1 PAICS INSR C3orf62 RAB3IP CPEB4 NATD1 CDK19 COMMD8 HECA RIT1 FBXW2 FAM8A1 DNM1L POLR2G PDCD6 SNRNP27 BRINP3 SLC3A2 C1orf21 NTRK3 PRKACB TMEM161B HTRA1 CREB5 ZNF544 ENDOD1 TANGO2 FUT4 KCNB1 IGSF6 CCNDBP1 ZNRF3 ZFAND4 PLA2G4B ERV3-1 AP5S1 CCDC148 GSTM3 NOD2 SPRED1 DNER MYOF PDGFRA EDEM3 NASP NBEAL1 H1-0 SEZ6L SENP6 EDIL3 KLRC3 BRD2 CARD9 LRIG2 NTM RCSD1 SLC1A7 ZNF236 AIF1L SPATS2 CTSF ANXA5 BROX PCDHGA7 MGAT4C SLC15A4 LIN52 METTL23 NAV1 USP12 COMMD10 ADGRL3 CLCN3 QKI MRLN MR1 GTF2H1 C1orf216 RALGAPA2 OR1L6 PCDHGA12 SURF4 UQCC4 PTPRF AKAP13 FGF1 PHF10 GRK5 KIF13B POM121C DPY19L3 TSPYL1 DOCK10 PRR14 FLNB ASH2L FAM185A WDR35 S1PR2 RAD21 ZNF358 HEXIM1 FXR1 DUSP6 GRIA2 PRKD3 C15orf61 KCTD10 MMUT BAZ2B ARNT2 ENOPH1 LSM6 ABHD16A NLGN1 ZNF736 ATP6V1C1 TOMM5 EIF3K GOLM1 ATRX DAG1 LIN7C UQCRB ZNF3 PRMT6 RARS2 UBA7 ZMYM5 TRAPPC13 CTSS ZNF561 AFAP1L2 EIF4A2 MKNK2 NSG2 EXOC6 ZNF785 CCDC69 TUT7 TM2D2 MYH10 HTD2 PPHLN1 CCDC93 FASTKD5 FIGN PCDHB13 CNKSR3 UBB ENOSF1 NBAS DYNLT1 LARP4 PEAK1 JAM3 NAXE CFAP410 PDPN CRELD2 ZBTB34 SPG7 RBAK-RBAKDN FAM174C PILRB S1PR1 TMED7-TICAM2 MFSD8 CD248 TENM4 IDE APLNR ACBD7 HSPA4L PEG3 DENND11 SMARCA5 TNRC6B KBTBD6 ZNF91 TNS3 LRRC8B ARSI ZBTB20 PHYHIPL CDYL HMGB2 MTCP1 SNURF HECTD2 ANKRD34A KCND3 LRP4 GALNT10 ATP5MF-PTCD1 LTN1 ZNF283 PCCA IFT172 PTPRM RABGAP1L ZNF644 TMEM132C SELENOP CYYR1 ASPRV1 ETNPPL PRNP MORN4 SOX1 HNRNPM IPO9 PJA2 ATF6B CLASP2 SLC38A1 NETO2 ACSS1 PEA15 POLE3 MYO6 OLIG1 FEM1B PTPN12 AOX1 HP1BP3 EPC1 ZNF880 IL1RAP KANSL3 BMPR2 SRA1 GPHN GATAD2A INTS15 ACSL6 ZNF770 FUBP1 THBS2 ATG3 OXA1L N4BP2L2 IST1 EEF2 LRRC47 COG8 RNF144A CTXND1 HSPA14 KIF5B CNOT1 RGP1 MRPL1 DCAKD DLST SELENOT HCFC1R1 PDS5A ZNF217 SCRN1 FCGR2A MT1E PPARA GJC3 ARMH4 TCEAL7 RASSF5 KPNB1 LARP7 NAP1L4 ZNF681 TPT1 VPS45 PSAP NTN1 CBR4 TLCD4 LRPPRC ARRDC4 DCLK1 LRRC24 PRR13 DYNC1H1 SOCS6 NAA35 DCTN5 ARPC4 PREPL C15orf40 SCARF2 PRRC1 PTTG1IP ZMAT3 NRAS DCHS1 IL6ST RPL27A SRGAP3 GLYCTK LPGAT1 ZNF780A EFNB2 NDRG2 PINK1 HNRNPDL MARCKS APC CASK NCAM1 GLB1L3 BLOC1S1 SEPTIN7 PCDHGA4 PCDHGA8 SLC12A9 UBAC2 MARCHF6 ORMDL3 LMO4 PTPRK PSMB6 SRP9 MDM4 ATE1 RGS1 VAT1L DSTYK ZMAT2 REPS1 RBM22 SMAD1 FBXO22 SYNRG ZNF521 PTPRZ1 TRIOBP SPARCL1 LARP1 GPRIN3
Column: pone.0175638.s005.xlsx-PA4_preliminary-list-Fusion_gene_2
Caption: data. Hence, the location of coding predicted fusions from the final list by FusionCatcher (**S2 Table**)  FusionCatcher candidate output lists.(XLSX)  Click here for additional data file

Paper: PMC5407815 (part 1 of 3)
